Source: Rummagene, which extracts columns of genes from supplementary tables. Genes are given as human symbols even where the study used another organism, and not in the table's order.

Genes (922): AEBP1 AEBP2 AHCTF1 AHDC1 AHR AKAP8L AKNA ALX1 ALX4 ANKZF1 ARID2 ARID3A ARID3B ARID3C ARID5B ARNT ARNT2 ARX ASCL1 ASCL5 ASH1L ATF1 ATF2 ATF3 ATF4 ATF6 ATMIN ATOH1 ATOH7 ATOH8 BARHL1 BARHL2 BARX1 BAZ2A BAZ2B BBX BCL11A BCL11B BCL6 BCL6B BHLHA15 BHLHA9 BHLHE22 BHLHE23 BHLHE40 BHLHE41 BMAL1 BMAL2 BNC1 BNC2 BPTF BRF2 CAMTA1 CARF CASZ1 CBX2 CC2D1A CCDC17 CDC5L CDX1 CDX4 CEBPA CEBPB CEBPD CEBPE CEBPG CEBPZ CENPS CENPT CENPX CHCHD3 CIC CLOCK CPEB1 CREB1 CREB3L1 CREB3L2 CREB3L3 CREB3L4 CREB5 CREBL2 CREBZF CRX CSRNP2 CSRNP3 CTCF CTCFL CUX1 CXXC1 CXXC4 DACH1 DBP DBX1 DDIT3 DEAF1 DLX1 DMBX1 DMRT3 DMRTA2 DMTF1 DNMT1 DNTTIP1 DOT1L DPF1 DPF3 DR1 DRAP1 DRGX DZIP1 E2F1 E2F3 E2F4 E2F5 E2F7 E2F8 E4F1 EBF2 EBF3 EEA1 EGR1 EGR3 EHF ELF1 ELF2 ELF3 ELK1 ELK3 EMX1 EMX2 EN2 ERF ERG ESR1 ESR2 ESRRA ESRRB ESRRG ETS1 ETS2 ETV1 ETV2 ETV4 ETV5 ETV6 EVX1 EVX2 FBXL19 FERD3L FEZF1 FEZF2 FIGLA FLI1 FOS FOSL1 FOSL2 FOXA1 FOXA2 FOXA3 FOXB1 FOXC2 FOXD1 FOXD2 FOXD3 FOXD4 FOXE1 FOXE3 FOXF1 FOXG1 FOXH1 FOXI1 FOXI2 FOXJ1 FOXJ3 FOXK1 FOXK2 FOXL1 FOXL2 FOXM1 FOXN3 FOXN4 FOXO3 FOXO4 FOXP1 FOXP2 FOXP4 FOXQ1 GABPA GATA2 GATA3 GATA4 GATA5 GATA6 GATAD2A GATAD2B GBX1 GBX2 GCM2 GFI1 GFI1B GLI2 GLI3 GLIS2 GLIS3 GLMP GLYR1 GMEB1 GMEB2 GPBP1L1 GRHL1 GRHL2 GRHL3 GSC GSX1 GSX2 GTF2B GTF2IRD1 GTF2IRD2 GTF2IRD2B GTF3A GZF1 HAND1 HAND2 HBP1 HDX HELT HES1 HES4 HES6 HESX1 HEY1 HEY2 HHEX HIC1 HIC2 HIF1A HINFP HIVEP1 HIVEP2 HLF HMBOX1 HMG20A HMG20B HMGA2 HMGN3 HMX1 HMX2 HMX3 HNF1A HNF1B HNF4A HNF4G HOXA1 HOXA5 HOXA7 HOXB2 HOXB6 HOXC12 HOXC4 HOXD10 HOXD3 HSF1 HSF2 IKZF2 IKZF4 IKZF5 INSM1 INSM2 IRF1 IRF2 IRF4 IRF5 IRF6 IRF8 IRF9 IRX6 ISL1 ISX JAZF1 JUN JUND KAT7 KCMF1 KCNIP3 KDM2A KDM2B KIN KLF1 KLF11 KLF12 KLF13 KLF14 KLF15 KLF17 KLF2 KLF3 KLF5 KLF7 KLF8 L3MBTL1 L3MBTL3 LBX1 LBX2 LCOR LCORL LEF1 LHX1 LHX2 LHX3 LHX4 LHX5 LHX6 LHX9 LIN28A LIN28B LIN54 LMX1A LMX1B MAFA MAFB MAFF MAFG MAFK MAX MBD2 MBD3 MBD4 MBD6 MBNL2 MECOM MEF2A MEF2D MEIS1 MEIS2 MEIS3 MEOX1 MESP1 MGA MIXL1 MKX MLX MLXIP MNT MNX1 MSANTD1 MSANTD3 MSGN1 MSX1 MTERF2 MTERF3 MTERF4 MTF1 MTF2 MXD1 MXD3 MXD4 MXI1 MYB MYBL1 MYC MYCN MYF5 MYF6 MYNN MYOD1 MYOG MYRF MYSM1 MYT1 MYT1L NAIF1 NANOG NCOA1 NCOA2 NCOA3 NEUROD1 NEUROD4 NEUROG1 NEUROG2 NEUROG3 NFAT5 NFATC1 NFATC4 NFE2L2 NFE2L3 NFIA NFIL3 NFIX NFKB1 NFKB2 NFX1 NFXL1 NFYA NFYB NFYC NHLH1 NHLH2 NKRF NKX1-1 NKX2-1 NKX2-2 NKX2-6 NKX3-1 NKX3-2 NKX6-2 NME2 NOTO NPAS1 NPAS3 NPAS4 NR0B1 NR1D1 NR1D2 NR1H3 NR1H4 NR1I2 NR2C1 NR2C2 NR2E1 NR2E3 NR2F1 NR2F2 NR3C1 NR4A1 NR4A2 NR4A3 NR5A2 NR6A1 NRF1 NRL OLIG2 OLIG3 ONECUT1 ONECUT2 OSR1 OSR2 OTP OTX1 OTX2 OVOL1 PA2G4 PATZ1 PAX2 PAX5 PAX6 PAX7 PAX8 PAX9 PBX1 PBX2 PBX3 PBX4 PCGF2 PCGF6 PDX1 PHF20 PHF21A PHOX2A PIN1 PITX1 PITX2 PITX3 PKNOX2 PLAG1 PLAGL2 PLSCR1 POGK POU2F3 POU3F1 POU3F3 POU3F4 POU4F1 POU4F2 POU6F1 POU6F2 PPARD PPARG PRDM1 PRDM10 PRDM12 PRDM13 PRDM14 PRDM15 PRDM16 PRDM2 PRDM4 PRDM5 PRDM8 PRDM9 PREB PRMT3 PROX1 PRR12 PTF1A PURA RAG1 RARB RARG RAX RBCK1 RBPJ REL RELA RELB REST REXO4 RFX2 RFX3 RFX4 RFX5 RFX6 RFX7 RLF RORB RORC RREB1 RUNX1 RUNX3 RXRA RXRG SAFB SAFB2 SALL1 SALL2 SALL4 SATB1 SCMH1 SCML4 SCRT1 SCRT2 SEBOX SETBP1 SETDB1 SETDB2 SGSM2 SHOX SHOX2 SIM1 SIM2 SIX1 SIX3 SIX4 SIX5 SKI SKOR2 SMAD1 SMAD3 SMAD4 SMAD5 SMYD3 SNAI1 SNAI2 SNAPC2 SNAPC4 SNAPC5 SON SOX1 SOX10 SOX11 SOX12 SOX13 SOX14 SOX17 SOX18 SOX2 SOX21 SOX3 SOX4 SOX5 SOX6 SOX7 SOX8 SOX9 SP1 SP2 SP4 SP5 SP7 SP9 SPDEF SPEN SPI1 SRCAP SREBF1 SREBF2 SRF STAT2 STAT3 STAT5A STAT5B STAT6 TAL1 TAL2 TBP TBPL1 TBPL2 TBR1 TBX1 TBX15 TBX18 TBX2 TBX20 TBX3 TBX4 TBX6 TBXT TCF12 TCF15 TCF20 TCF21 TCF24 TCF7 TCF7L2 TEAD1 TERF1 TERF2 TET1 TET2 TET3 TFAP2A TFAP2B TFAP2C TFAP2D TFAP2E TFAP4 TFCP2 TFDP1 TFDP2 TFE3 TFEB TFEC TGIF1 TGIF2 THAP1 THAP11 THAP3 THAP4 THAP7 THAP9 THRB THYN1 TIGD2 TIGD3 TIGD4 TIGD6 TIGD7 TLX1 TLX2 TLX3 TMF1 TOPORS TP53 TP63 TP73 TRAFD1 TRERF1 TRPS1 TSC22D1 TSHZ1 TSHZ2 TSHZ3 TTF1 TWIST2 UBP1 UNCX USF1 USF2 USF3 VAX1 VDR VSX1 VSX2 WIZ WT1 XBP1 XPA YBX1 YY1 ZBED1 ZBED11 ZBED4 ZBED5 ZBTB1 ZBTB10 ZBTB11 ZBTB14 ZBTB17 ZBTB18 ZBTB20 ZBTB24 ZBTB26 ZBTB3 ZBTB33 ZBTB34 ZBTB35 ZBTB37 ZBTB38 ZBTB39 ZBTB4 ZBTB40 ZBTB41 ZBTB44 ZBTB46 ZBTB48 ZBTB49 ZBTB5 ZBTB6 ZBTB7A ZBTB7B ZBTB8A ZBTB8B ZBTB9 ZC3H8 ZEB1 ZEB2 ZFAT ZFHX3 ZFHX4 ZFP2 ZFP37 ZFP62 ZFP64 ZFPM1 ZFPM2 ZFX ZFY ZGLP1 ZGPAT ZHX2 ZHX3 ZIC1 ZIC2 ZIC3 ZIC4 ZIC5 ZIM2 ZIM3 ZKSCAN1 ZMAT4 ZNF107 ZNF121 ZNF133 ZNF134 ZNF136 ZNF14 ZNF142 ZNF143 ZNF146 ZNF148 ZNF154 ZNF155 ZNF157 ZNF16 ZNF160 ZNF177 ZNF180 ZNF182 ZNF184 ZNF189 ZNF2 ZNF207 ZNF208 ZNF214 ZNF217 ZNF219 ZNF226 ZNF227 ZNF23 ZNF233 ZNF234 ZNF235 ZNF236 ZNF248 ZNF254 ZNF26 ZNF260 ZNF266 ZNF267 ZNF273 ZNF276 ZNF277 ZNF280C ZNF280D ZNF282 ZNF287 ZNF292 ZNF296 ZNF300 ZNF311 ZNF318 ZNF32 ZNF326 ZNF335 ZNF337 ZNF33B ZNF341 ZNF345 ZNF346 ZNF347 ZNF362 ZNF366 ZNF367 ZNF37A ZNF383 ZNF385A ZNF385C ZNF395 ZNF407 ZNF408 ZNF41 ZNF410 ZNF414 ZNF420 ZNF423 ZNF425 ZNF43 ZNF430 ZNF431 ZNF432 ZNF436 ZNF438 ZNF443 ZNF45 ZNF451 ZNF462 ZNF467 ZNF474 ZNF480 ZNF484 ZNF492 ZNF497 ZNF503 ZNF507 ZNF510 ZNF511 ZNF512B ZNF513 ZNF516 ZNF526 ZNF532 ZNF536 ZNF540 ZNF544 ZNF549 ZNF551 ZNF554 ZNF564 ZNF568 ZNF569 ZNF573 ZNF574 ZNF583 ZNF585A ZNF585B ZNF592 ZNF595 ZNF596 ZNF598 ZNF606 ZNF608 ZNF609 ZNF618 ZNF623 ZNF624 ZNF629 ZNF646 ZNF648 ZNF652 ZNF653 ZNF654 ZNF658 ZNF665 ZNF667 ZNF668 ZNF675 ZNF677 ZNF678 ZNF679 ZNF680 ZNF70 ZNF703 ZNF704 ZNF706 ZNF708 ZNF709 ZNF71 ZNF710 ZNF711 ZNF726 ZNF729 ZNF750 ZNF76 ZNF768 ZNF770 ZNF778 ZNF782 ZNF79 ZNF800 ZNF804A ZNF808 ZNF81 ZNF814 ZNF816 ZNF821 ZNF827 ZNF83 ZNF830 ZNF836 ZNF845 ZNF85 ZNF850 ZNF865 ZNF91 ZNF93 ZNF98 ZNF99 ZSCAN2 ZSCAN22 ZSCAN29 ZSCAN5B ZUP1 ZXDC ZZZ3
Column: NIHMS1667155-supplement-10.xlsx-C_-_TF_timing_comparison-TF_-_name
Caption: atlas of sexual and asexual development (Tables S1, S2, S3, S4, S5, S6, and **S7**)

Genes (923): AEBP1 AEBP2 AHCTF1 AHDC1 AHR AKAP8L AKNA ALX1 ALX4 ANKZF1 ARID2 ARID3A ARID3B ARID3C ARID5B ARNT ARNT2 ARX ASCL1 ASCL5 ASH1L ATF1 ATF2 ATF3 ATF4 ATF6 ATMIN ATOH1 ATOH7 ATOH8 BARHL1 BARHL2 BARX1 BAZ2A BAZ2B BBX BCL11A BCL11B BCL6 BCL6B BHLHA15 BHLHA9 BHLHE22 BHLHE23 BHLHE40 BHLHE41 BMAL1 BMAL2 BNC1 BNC2 BPTF BRF2 CAMTA1 CARF CASZ1 CBX2 CC2D1A CCDC17 CDC5L CDX1 CDX4 CEBPA CEBPB CEBPD CEBPE CEBPG CEBPZ CENPS CENPT CENPX CHCHD3 CIC CLOCK CPEB1 CREB1 CREB3L1 CREB3L2 CREB3L3 CREB3L4 CREB5 CREBL2 CREBZF CRX CSRNP2 CSRNP3 CTCF CTCFL CUX1 CXXC1 CXXC4 DACH1 DBP DBX1 DDIT3 DEAF1 DLX1 DMBX1 DMRT3 DMRTA2 DMTF1 DNMT1 DNTTIP1 DOT1L DPF1 DPF3 DR1 DRAP1 DRGX DZIP1 E2F1 E2F3 E2F4 E2F5 E2F7 E2F8 E4F1 EBF2 EBF3 EEA1 EGR1 EGR3 EHF ELF1 ELF2 ELF3 ELK1 ELK3 EMX1 EMX2 EN2 ERF ERG ESR1 ESR2 ESRRA ESRRB ESRRG ETS1 ETS2 ETV1 ETV2 ETV4 ETV5 ETV6 EVX1 EVX2 FBXL19 FERD3L FEZF1 FEZF2 FIGLA FLI1 FOS FOSL1 FOSL2 FOXA1 FOXA2 FOXA3 FOXB1 FOXC2 FOXD1 FOXD2 FOXD3 FOXD4 FOXE1 FOXE3 FOXF1 FOXG1 FOXH1 FOXI1 FOXI2 FOXJ1 FOXJ3 FOXK1 FOXK2 FOXL1 FOXL2 FOXM1 FOXN3 FOXN4 FOXO3 FOXO4 FOXP1 FOXP2 FOXP4 FOXQ1 GABPA GATA2 GATA3 GATA4 GATA5 GATA6 GATAD2A GATAD2B GBX1 GBX2 GCM2 GFI1 GFI1B GLI1 GLI2 GLI3 GLIS2 GLIS3 GLMP GLYR1 GMEB1 GMEB2 GPBP1L1 GRHL1 GRHL2 GRHL3 GSC GSX1 GSX2 GTF2B GTF2IRD1 GTF2IRD2 GTF2IRD2B GTF3A GZF1 HAND1 HAND2 HBP1 HDX HELT HES1 HES4 HES6 HESX1 HEY1 HEY2 HHEX HIC1 HIC2 HIF1A HINFP HIVEP1 HIVEP2 HLF HMBOX1 HMG20A HMG20B HMGA2 HMGN3 HMX1 HMX2 HMX3 HNF1A HNF1B HNF4A HNF4G HOXA1 HOXA5 HOXA7 HOXB2 HOXB6 HOXC12 HOXC4 HOXD10 HOXD3 HSF1 HSF2 IKZF2 IKZF4 IKZF5 INSM1 INSM2 IRF1 IRF2 IRF4 IRF5 IRF6 IRF8 IRF9 IRX6 ISL1 ISX JAZF1 JUN JUND KAT7 KCMF1 KCNIP3 KDM2A KDM2B KIN KLF1 KLF11 KLF12 KLF13 KLF14 KLF15 KLF17 KLF2 KLF3 KLF5 KLF7 KLF8 L3MBTL1 L3MBTL3 LBX1 LBX2 LCOR LCORL LEF1 LHX1 LHX2 LHX3 LHX4 LHX5 LHX6 LHX9 LIN28A LIN28B LIN54 LMX1A LMX1B MAFA MAFB MAFF MAFG MAFK MAX MBD2 MBD3 MBD4 MBD6 MBNL2 MECOM MEF2A MEF2D MEIS1 MEIS2 MEIS3 MEOX1 MESP1 MGA MIXL1 MKX MLX MLXIP MNT MNX1 MSANTD1 MSANTD3 MSGN1 MSX1 MTERF2 MTERF3 MTERF4 MTF1 MTF2 MXD1 MXD3 MXD4 MXI1 MYB MYBL1 MYC MYCN MYF5 MYF6 MYNN MYOD1 MYOG MYRF MYSM1 MYT1 MYT1L NAIF1 NANOG NCOA1 NCOA2 NCOA3 NEUROD1 NEUROD4 NEUROG1 NEUROG2 NEUROG3 NFAT5 NFATC1 NFATC4 NFE2L2 NFE2L3 NFIA NFIL3 NFIX NFKB1 NFKB2 NFX1 NFXL1 NFYA NFYB NFYC NHLH1 NHLH2 NKRF NKX1-1 NKX2-1 NKX2-2 NKX2-6 NKX3-1 NKX3-2 NKX6-2 NME2 NOTO NPAS1 NPAS3 NPAS4 NR0B1 NR1D1 NR1D2 NR1H3 NR1H4 NR1I2 NR2C1 NR2C2 NR2E1 NR2E3 NR2F1 NR2F2 NR3C1 NR4A1 NR4A2 NR4A3 NR5A2 NR6A1 NRF1 NRL OLIG2 OLIG3 ONECUT1 ONECUT2 OSR1 OSR2 OTP OTX1 OTX2 OVOL1 PA2G4 PATZ1 PAX2 PAX5 PAX6 PAX7 PAX8 PAX9 PBX1 PBX2 PBX3 PBX4 PCGF2 PCGF6 PDX1 PHF20 PHF21A PHOX2A PIN1 PITX1 PITX2 PITX3 PKNOX2 PLAG1 PLAGL2 PLSCR1 POGK POU2F3 POU3F1 POU3F3 POU3F4 POU4F1 POU4F2 POU6F1 POU6F2 PPARD PPARG PRDM1 PRDM10 PRDM12 PRDM13 PRDM14 PRDM15 PRDM16 PRDM2 PRDM4 PRDM5 PRDM8 PRDM9 PREB PRMT3 PROX1 PRR12 PTF1A PURA RAG1 RARB RARG RAX RBCK1 RBPJ REL RELA RELB REST REXO4 RFX2 RFX3 RFX4 RFX5 RFX6 RFX7 RLF RORB RORC RREB1 RUNX1 RUNX3 RXRA RXRG SAFB SAFB2 SALL1 SALL2 SALL4 SATB1 SCMH1 SCML4 SCRT1 SCRT2 SEBOX SETBP1 SETDB1 SETDB2 SGSM2 SHOX SHOX2 SIM1 SIM2 SIX1 SIX3 SIX4 SIX5 SKI SKOR2 SMAD1 SMAD3 SMAD4 SMAD5 SMYD3 SNAI1 SNAI2 SNAPC2 SNAPC4 SNAPC5 SON SOX1 SOX10 SOX11 SOX12 SOX13 SOX14 SOX17 SOX18 SOX2 SOX21 SOX3 SOX4 SOX5 SOX6 SOX7 SOX8 SOX9 SP1 SP2 SP4 SP5 SP7 SP9 SPDEF SPEN SPI1 SRCAP SREBF1 SREBF2 SRF STAT2 STAT3 STAT5A STAT5B STAT6 TAL1 TAL2 TBP TBPL1 TBPL2 TBR1 TBX1 TBX15 TBX18 TBX2 TBX20 TBX3 TBX4 TBX6 TBXT TCF12 TCF15 TCF20 TCF21 TCF24 TCF7 TCF7L2 TEAD1 TERF1 TERF2 TET1 TET2 TET3 TFAP2A TFAP2B TFAP2C TFAP2D TFAP2E TFAP4 TFCP2 TFDP1 TFDP2 TFE3 TFEB TFEC TGIF1 TGIF2 THAP1 THAP11 THAP3 THAP4 THAP7 THAP9 THRB THYN1 TIGD2 TIGD3 TIGD4 TIGD6 TIGD7 TLX1 TLX2 TLX3 TMF1 TOPORS TP53 TP63 TP73 TRAFD1 TRERF1 TRPS1 TSC22D1 TSHZ1 TSHZ2 TSHZ3 TTF1 TWIST2 UBP1 UNCX USF1 USF2 USF3 VAX1 VDR VSX1 VSX2 WIZ WT1 XBP1 XPA YBX1 YY1 ZBED1 ZBED11 ZBED4 ZBED5 ZBTB1 ZBTB10 ZBTB11 ZBTB14 ZBTB17 ZBTB18 ZBTB20 ZBTB24 ZBTB26 ZBTB3 ZBTB33 ZBTB34 ZBTB35 ZBTB37 ZBTB38 ZBTB39 ZBTB4 ZBTB40 ZBTB41 ZBTB44 ZBTB46 ZBTB48 ZBTB49 ZBTB5 ZBTB6 ZBTB7A ZBTB7B ZBTB8A ZBTB8B ZBTB9 ZC3H8 ZEB1 ZEB2 ZFAT ZFHX3 ZFHX4 ZFP2 ZFP37 ZFP62 ZFP64 ZFPM1 ZFPM2 ZFX ZFY ZGLP1 ZGPAT ZHX2 ZHX3 ZIC1 ZIC2 ZIC3 ZIC4 ZIC5 ZIM2 ZIM3 ZKSCAN1 ZMAT4 ZNF107 ZNF121 ZNF133 ZNF134 ZNF136 ZNF14 ZNF142 ZNF143 ZNF146 ZNF148 ZNF154 ZNF155 ZNF157 ZNF16 ZNF160 ZNF177 ZNF180 ZNF182 ZNF184 ZNF189 ZNF2 ZNF207 ZNF208 ZNF214 ZNF217 ZNF219 ZNF226 ZNF227 ZNF23 ZNF233 ZNF234 ZNF235 ZNF236 ZNF248 ZNF254 ZNF26 ZNF260 ZNF266 ZNF267 ZNF273 ZNF276 ZNF277 ZNF280C ZNF280D ZNF282 ZNF287 ZNF292 ZNF296 ZNF300 ZNF311 ZNF318 ZNF32 ZNF326 ZNF335 ZNF337 ZNF33B ZNF341 ZNF345 ZNF346 ZNF347 ZNF362 ZNF366 ZNF367 ZNF37A ZNF383 ZNF385A ZNF385C ZNF395 ZNF407 ZNF408 ZNF41 ZNF410 ZNF414 ZNF420 ZNF423 ZNF425 ZNF43 ZNF430 ZNF431 ZNF432 ZNF436 ZNF438 ZNF443 ZNF45 ZNF451 ZNF462 ZNF467 ZNF474 ZNF480 ZNF484 ZNF492 ZNF497 ZNF503 ZNF507 ZNF510 ZNF511 ZNF512B ZNF513 ZNF516 ZNF526 ZNF532 ZNF536 ZNF540 ZNF544 ZNF549 ZNF551 ZNF554 ZNF564 ZNF568 ZNF569 ZNF573 ZNF574 ZNF583 ZNF585A ZNF585B ZNF592 ZNF595 ZNF596 ZNF598 ZNF606 ZNF608 ZNF609 ZNF618 ZNF623 ZNF624 ZNF629 ZNF646 ZNF648 ZNF652 ZNF653 ZNF654 ZNF658 ZNF665 ZNF667 ZNF668 ZNF675 ZNF677 ZNF678 ZNF679 ZNF680 ZNF70 ZNF703 ZNF704 ZNF706 ZNF708 ZNF709 ZNF71 ZNF710 ZNF711 ZNF726 ZNF729 ZNF750 ZNF76 ZNF768 ZNF770 ZNF778 ZNF782 ZNF79 ZNF800 ZNF804A ZNF808 ZNF81 ZNF814 ZNF816 ZNF821 ZNF827 ZNF83 ZNF830 ZNF836 ZNF845 ZNF85 ZNF850 ZNF865 ZNF91 ZNF93 ZNF98 ZNF99 ZSCAN2 ZSCAN22 ZSCAN29 ZSCAN5B ZUP1 ZXDC ZZZ3
Column: NIHMS1667155-supplement-10.xlsx-C_-_TF_timing_comparison-TF_name
Caption: atlas of sexual and asexual development (Tables S1, S2, S3, S4, S5, S6, and **S7**)

Genes (1628): ADNP ADNP2 AEBP1 AEBP2 AHCTF1 AHDC1 AHR AHRR AIRE AKAP8 AKAP8L AKNA ALX1 ALX3 ALX4 ANHX ANKZF1 AR ARGFX ARHGAP35 ARID2 ARID3A ARID3B ARID3C ARID5A ARID5B ARNT ARNT2 ARX ASCL1 ASCL2 ASCL3 ASCL4 ASCL5 ASH1L ATF1 ATF2 ATF3 ATF4 ATF5 ATF6 ATF6B ATF7 ATMIN ATOH1 ATOH7 ATOH8 BACH1 BACH2 BARHL1 BARHL2 BARX1 BARX2 BATF BATF2 BATF3 BAZ2A BAZ2B BBX BCL11A BCL11B BCL6 BCL6B BHLHA15 BHLHA9 BHLHE22 BHLHE23 BHLHE40 BHLHE41 BMAL1 BMAL2 BNC1 BNC2 BORCS8-MEF2B BPTF BRF2 BSX CAMTA1 CAMTA2 CARF CASZ1 CBLL2 CBX2 CC2D1A CCDC169-SOHLH2 CCDC17 CDC5L CDX1 CDX2 CDX4 CEBPA CEBPB CEBPD CEBPE CEBPG CEBPZ CENPA CENPB CENPS CENPT CENPX CGGBP1 CHAMP1 CHCHD3 CIC CLOCK CPEB1 CPXCR1 CREB1 CREB3 CREB3L1 CREB3L2 CREB3L3 CREB3L4 CREB5 CREBL2 CREBZF CREM CRX CSRNP1 CSRNP2 CSRNP3 CTCF CTCFL CUX1 CUX2 CXXC1 CXXC4 CXXC5 DACH1 DACH2 DBP DBX1 DBX2 DDIT3 DEAF1 DLX1 DLX2 DLX3 DLX4 DLX5 DLX6 DMBX1 DMRT1 DMRT2 DMRT3 DMRTA1 DMRTA2 DMRTB1 DMRTC2 DMTF1 DNMT1 DNTTIP1 DOT1L DPF1 DPF3 DPRX DR1 DRAP1 DRGX DUX1 DUX3 DUX4 DUXA DZIP1 E2F1 E2F2 E2F3 E2F4 E2F5 E2F6 E2F7 E2F8 E4F1 EBF1 EBF2 EBF3 EBF4 EEA1 EGR1 EGR2 EGR3 EGR4 EHF ELF1 ELF2 ELF3 ELF4 ELF5 ELK1 ELK3 ELK4 EMX1 EMX2 EN1 EN2 EOMES EPAS1 ERF ERG ESR1 ESR2 ESRRA ESRRB ESRRG ESX1 ETS1 ETS2 ETV1 ETV2 ETV3 ETV3L ETV4 ETV5 ETV6 ETV7 EVX1 EVX2 FAM170A FBXL19 FERD3L FEV FEZF1 FEZF2 FIGLA FIZ1 FLI1 FLYWCH1 FOS FOSB FOSL1 FOSL2 FOXA1 FOXA2 FOXA3 FOXB1 FOXB2 FOXC1 FOXC2 FOXD1 FOXD2 FOXD3 FOXD4 FOXD4L1 FOXD4L3 FOXD4L4 FOXD4L5 FOXD4L6 FOXE1 FOXE3 FOXF1 FOXF2 FOXG1 FOXH1 FOXI1 FOXI2 FOXI3 FOXJ1 FOXJ2 FOXJ3 FOXK1 FOXK2 FOXL1 FOXL2 FOXM1 FOXN1 FOXN2 FOXN3 FOXN4 FOXO1 FOXO3 FOXO4 FOXO6 FOXP1 FOXP2 FOXP3 FOXP4 FOXQ1 FOXR1 FOXR2 FOXS1 GABPA GATA1 GATA2 GATA3 GATA4 GATA5 GATA6 GATAD2A GATAD2B GBX1 GBX2 GCM1 GCM2 GFI1 GFI1B GLI1 GLI2 GLI3 GLI4 GLIS1 GLIS2 GLIS3 GLMP GLYR1 GMEB1 GMEB2 GPBP1 GPBP1L1 GRHL1 GRHL2 GRHL3 GSC GSC2 GSX1 GSX2 GTF2B GTF2I GTF2IRD1 GTF2IRD2 GTF2IRD2B GTF3A GZF1 HAND1 HAND2 HBP1 HDX HELT HES1 HES2 HES3 HES4 HES5 HES6 HES7 HESX1 HEY1 HEY2 HEYL HHEX HIC1 HIC2 HIF1A HIF3A HINFP HIVEP1 HIVEP2 HIVEP3 HLF HLX HMBOX1 HMG20A HMG20B HMGA1 HMGA2 HMGN3 HMX1 HMX2 HMX3 HNF1A HNF1B HNF4A HNF4G HOMEZ HOXA1 HOXA10 HOXA11 HOXA13 HOXA2 HOXA3 HOXA4 HOXA5 HOXA6 HOXA7 HOXA9 HOXB1 HOXB13 HOXB2 HOXB3 HOXB4 HOXB5 HOXB6 HOXB7 HOXB8 HOXB9 HOXC10 HOXC11 HOXC12 HOXC13 HOXC4 HOXC5 HOXC6 HOXC8 HOXC9 HOXD1 HOXD10 HOXD11 HOXD12 HOXD13 HOXD3 HOXD4 HOXD8 HOXD9 HSF1 HSF2 HSF4 HSF5 HSFX1 HSFX2 HSFY1 HSFY2 IKZF1 IKZF2 IKZF3 IKZF4 IKZF5 INSM1 INSM2 IRF1 IRF2 IRF3 IRF4 IRF5 IRF6 IRF7 IRF8 IRF9 IRX1 IRX2 IRX3 IRX4 IRX5 IRX6 ISL1 ISL2 ISX JAZF1 JDP2 JRK JRKL JUN JUNB JUND KAT7 KCMF1 KCNIP3 KDM2A KDM2B KDM5B KIN KLF1 KLF10 KLF11 KLF12 KLF13 KLF14 KLF15 KLF16 KLF17 KLF2 KLF3 KLF4 KLF5 KLF6 KLF7 KLF8 KLF9 KMT2A KMT2B L3MBTL1 L3MBTL3 L3MBTL4 LBX1 LBX2 LCOR LCORL LEF1 LEUTX LHX1 LHX2 LHX3 LHX4 LHX5 LHX6 LHX8 LHX9 LIN28A LIN28B LIN54 LMX1A LMX1B LTF LYL1 MAF MAFA MAFB MAFF MAFG MAFK MAX MAZ MBD1 MBD2 MBD3 MBD4 MBD6 MBNL2 MECOM MECP2 MEF2A MEF2B MEF2C MEF2D MEIS1 MEIS2 MEIS3 MEOX1 MEOX2 MESP1 MESP2 MGA MITF MIXL1 MKX MLX MLXIP MLXIPL MNT MNX1 MSANTD1 MSANTD3 MSANTD4 MSC MSGN1 MSX1 MSX2 MTERF1 MTERF2 MTERF3 MTERF4 MTF1 MTF2 MXD1 MXD3 MXD4 MXI1 MYB MYBL1 MYBL2 MYC MYCL MYCN MYF5 MYF6 MYNN MYOD1 MYOG MYPOP MYRF MYRFL MYSM1 MYT1 MYT1L MZF1 NACC2 NAIF1 NANOG NANOGNB NANOGP8 NCOA1 NCOA2 NCOA3 NEUROD1 NEUROD2 NEUROD4 NEUROD6 NEUROG1 NEUROG2 NEUROG3 NFAT5 NFATC1 NFATC2 NFATC3 NFATC4 NFE2 NFE2L1 NFE2L2 NFE2L3 NFIA NFIB NFIC NFIL3 NFIX NFKB1 NFKB2 NFX1 NFXL1 NFYA NFYB NFYC NHLH1 NHLH2 NKRF NKX1-1 NKX1-2 NKX2-1 NKX2-2 NKX2-3 NKX2-4 NKX2-5 NKX2-6 NKX2-8 NKX3-1 NKX3-2 NKX6-1 NKX6-2 NKX6-3 NME2 NOBOX NOTO NPAS1 NPAS2 NPAS3 NPAS4 NR0B1 NR1D1 NR1D2 NR1H2 NR1H3 NR1H4 NR1I2 NR1I3 NR2C1 NR2C2 NR2E1 NR2E3 NR2F1 NR2F2 NR2F6 NR3C1 NR3C2 NR4A1 NR4A2 NR4A3 NR5A1 NR5A2 NR6A1 NRF1 NRL OLIG1 OLIG2 OLIG3 ONECUT1 ONECUT2 ONECUT3 OSR1 OSR2 OTP OTX1 OTX2 OVOL1 OVOL2 OVOL3 PA2G4 PATZ1 PAX1 PAX2 PAX3 PAX4 PAX5 PAX6 PAX7 PAX8 PAX9 PBX1 PBX2 PBX3 PBX4 PCGF2 PCGF6 PDX1 PEG3 PGR PHF1 PHF20 PHF21A PHOX2A PHOX2B PIN1 PITX1 PITX2 PITX3 PKNOX1 PKNOX2 PLAG1 PLAGL1 PLAGL2 PLSCR1 POGK POU1F1 POU2AF1 POU2F1 POU2F2 POU2F3 POU3F1 POU3F2 POU3F3 POU3F4 POU4F1 POU4F2 POU4F3 POU5F1 POU5F1B POU5F2 POU6F1 POU6F2 PPARA PPARD PPARG PRDM1 PRDM10 PRDM12 PRDM13 PRDM14 PRDM15 PRDM16 PRDM2 PRDM4 PRDM5 PRDM6 PRDM8 PRDM9 PREB PRMT3 PROP1 PROX1 PROX2 PRR12 PRRX1 PRRX2 PTF1A PURA PURB PURG RAG1 RARA RARB RARG RAX RAX2 RBAK RBCK1 RBPJ RBPJL RBSN REL RELA RELB REPIN1 REST REXO4 RFX1 RFX2 RFX3 RFX4 RFX5 RFX6 RFX7 RFX8 RHOXF1 RHOXF2 RHOXF2B RLF RORA RORB RORC RREB1 RUNX1 RUNX2 RUNX3 RXRA RXRB RXRG SAFB SAFB2 SALL1 SALL2 SALL3 SALL4 SATB1 SATB2 SCAND3 SCMH1 SCML4 SCRT1 SCRT2 SCX SEBOX SETBP1 SETDB1 SETDB2 SGSM2 SHOX SHOX2 SIM1 SIM2 SIX1 SIX2 SIX3 SIX4 SIX5 SIX6 SKI SKIL SKOR1 SKOR2 SLC2A4RG SMAD1 SMAD3 SMAD4 SMAD5 SMAD9 SMYD3 SNAI1 SNAI2 SNAI3 SNAPC2 SNAPC4 SNAPC5 SOHLH1 SOHLH2 SON SOX1 SOX10 SOX11 SOX12 SOX13 SOX14 SOX15 SOX17 SOX18 SOX2 SOX21 SOX3 SOX30 SOX4 SOX5 SOX6 SOX7 SOX8 SOX9 SP1 SP100 SP110 SP140 SP140L SP2 SP3 SP4 SP5 SP6 SP7 SP8 SP9 SPDEF SPEN SPI1 SPIB SPIC SPZ1 SRCAP SREBF1 SREBF2 SRF SRY ST18 STAT1 STAT2 STAT3 STAT4 STAT5A STAT5B STAT6 TAL1 TAL2 TBP TBPL1 TBPL2 TBR1 TBX1 TBX10 TBX15 TBX18 TBX19 TBX2 TBX20 TBX21 TBX22 TBX3 TBX4 TBX5 TBX6 TBXT TCF12 TCF15 TCF20 TCF21 TCF23 TCF24 TCF3 TCF4 TCF7 TCF7L1 TCF7L2 TCFL5 TEAD1 TEAD2 TEAD3 TEAD4 TEF TERB1 TERF1 TERF2 TET1 TET2 TET3 TFAP2A TFAP2B TFAP2C TFAP2D TFAP2E TFAP4 TFCP2 TFCP2L1 TFDP1 TFDP2 TFDP3 TFE3 TFEB TFEC TGIF1 TGIF2 TGIF2LX TGIF2LY THAP1 THAP10 THAP11 THAP12 THAP2 THAP3 THAP4 THAP5 THAP6 THAP7 THAP8 THAP9 THRA THRB THYN1 TIGD1 TIGD2 TIGD3 TIGD4 TIGD5 TIGD6 TIGD7 TLX1 TLX2 TLX3 TMF1 TOPORS TP53 TP63 TP73 TPRX1 TRAFD1 TRERF1 TRPS1 TSC22D1 TSHZ1 TSHZ2 TSHZ3 TTF1 TWIST1 TWIST2 UBP1 UNCX USF1 USF2 USF3 VAX1 VAX2 VDR VENTX VEZF1 VSX1 VSX2 WIZ WT1 XBP1 XPA YBX1 YBX2 YBX3 YY1 YY2 ZBED1 ZBED11 ZBED2 ZBED3 ZBED4 ZBED5 ZBED6 ZBTB1 ZBTB10 ZBTB11 ZBTB12 ZBTB14 ZBTB16 ZBTB17 ZBTB18 ZBTB2 ZBTB20 ZBTB21 ZBTB22 ZBTB24 ZBTB25 ZBTB26 ZBTB3 ZBTB32 ZBTB33 ZBTB34 ZBTB35 ZBTB37 ZBTB38 ZBTB39 ZBTB4 ZBTB40 ZBTB41 ZBTB42 ZBTB43 ZBTB44 ZBTB45 ZBTB46 ZBTB47 ZBTB48 ZBTB49 ZBTB5 ZBTB6 ZBTB7A ZBTB7B ZBTB7C ZBTB8A ZBTB8B ZBTB9 ZC3H8 ZEB1 ZEB2 ZFAT ZFHX2 ZFHX3 ZFHX4 ZFP1 ZFP14 ZFP2 ZFP28 ZFP3 ZFP30 ZFP37 ZFP41 ZFP42 ZFP57 ZFP62 ZFP64 ZFP69 ZFP69B ZFP82 ZFP90 ZFP91 ZFP92 ZFPM1 ZFPM2 ZFTA ZFX ZFY ZGLP1 ZGPAT ZHX1 ZHX2 ZHX3 ZIC1 ZIC2 ZIC3 ZIC4 ZIC5 ZIK1 ZIM2 ZIM3 ZKSCAN1 ZKSCAN2 ZKSCAN3 ZKSCAN4 ZKSCAN5 ZKSCAN7 ZKSCAN8 ZMAT1 ZMAT4 ZNF10 ZNF100 ZNF101 ZNF107 ZNF112 ZNF114 ZNF117 ZNF12 ZNF121 ZNF124 ZNF132 ZNF133 ZNF134 ZNF135 ZNF136 ZNF138 ZNF14 ZNF140 ZNF141 ZNF142 ZNF143 ZNF146 ZNF148 ZNF154 ZNF155 ZNF157 ZNF16 ZNF160 ZNF165 ZNF169 ZNF17 ZNF174 ZNF175 ZNF177 ZNF18 ZNF180 ZNF181 ZNF182 ZNF184 ZNF189 ZNF19 ZNF195 ZNF197 ZNF2 ZNF20 ZNF200 ZNF202 ZNF205 ZNF207 ZNF208 ZNF211 ZNF212 ZNF213 ZNF214 ZNF215 ZNF217 ZNF219 ZNF22 ZNF221 ZNF222 ZNF223 ZNF224 ZNF225 ZNF226 ZNF227 ZNF229 ZNF23 ZNF230 ZNF232 ZNF233 ZNF234 ZNF235 ZNF236 ZNF239 ZNF24 ZNF248 ZNF25 ZNF250 ZNF251 ZNF253 ZNF254 ZNF256 ZNF257 ZNF26 ZNF260 ZNF263 ZNF264 ZNF266 ZNF267 ZNF268 ZNF273 ZNF274 ZNF275 ZNF276 ZNF277 ZNF28 ZNF280A ZNF280B ZNF280C ZNF280D ZNF281 ZNF282 ZNF283 ZNF284 ZNF285 ZNF286A ZNF287 ZNF292 ZNF296 ZNF3 ZNF30 ZNF300 ZNF302 ZNF304 ZNF311 ZNF316 ZNF317 ZNF318 ZNF319 ZNF32 ZNF320 ZNF322 ZNF324 ZNF324B ZNF326 ZNF329 ZNF331 ZNF333 ZNF334 ZNF335 ZNF337 ZNF33A ZNF33B ZNF34 ZNF341 ZNF343 ZNF345 ZNF346 ZNF347 ZNF35 ZNF350 ZNF354A ZNF354B ZNF354C ZNF358 ZNF362 ZNF365 ZNF366 ZNF367 ZNF37A ZNF382 ZNF383 ZNF384 ZNF385A ZNF385B ZNF385C ZNF385D ZNF391 ZNF394 ZNF395 ZNF396 ZNF397 ZNF398 ZNF404 ZNF407 ZNF408 ZNF41 ZNF410 ZNF414 ZNF415 ZNF416 ZNF417 ZNF418 ZNF419 ZNF420 ZNF423 ZNF425 ZNF426 ZNF428 ZNF429 ZNF43 ZNF430 ZNF431 ZNF432 ZNF433 ZNF436 ZNF438 ZNF439 ZNF44 ZNF440 ZNF441 ZNF442 ZNF443 ZNF444 ZNF445 ZNF446 ZNF449 ZNF45 ZNF451 ZNF454 ZNF460 ZNF461 ZNF462 ZNF467 ZNF468 ZNF469 ZNF470 ZNF471 ZNF473 ZNF474 ZNF479 ZNF48 ZNF480 ZNF483 ZNF484 ZNF485 ZNF486 ZNF487 ZNF488 ZNF490 ZNF491 ZNF492 ZNF493 ZNF496 ZNF497 ZNF500 ZNF501 ZNF502 ZNF503 ZNF506 ZNF507 ZNF510 ZNF511 ZNF512 ZNF512B ZNF513 ZNF514 ZNF516 ZNF517 ZNF518A ZNF518B ZNF519 ZNF521 ZNF524 ZNF525 ZNF526 ZNF527 ZNF528 ZNF529 ZNF530 ZNF532 ZNF534 ZNF536 ZNF540 ZNF541 ZNF543 ZNF544 ZNF546 ZNF547 ZNF548 ZNF549 ZNF550 ZNF551 ZNF552 ZNF554 ZNF555 ZNF556 ZNF557 ZNF558 ZNF559 ZNF560 ZNF561 ZNF562 ZNF563 ZNF564 ZNF565 ZNF566 ZNF567 ZNF568 ZNF569 ZNF57 ZNF570 ZNF571 ZNF572 ZNF573 ZNF574 ZNF575 ZNF576 ZNF577 ZNF578 ZNF579 ZNF580 ZNF581 ZNF582 ZNF583 ZNF584 ZNF585A ZNF585B ZNF586 ZNF587 ZNF587B ZNF589 ZNF592 ZNF594 ZNF595 ZNF596 ZNF597 ZNF598 ZNF599 ZNF600 ZNF605 ZNF606 ZNF607 ZNF608 ZNF609 ZNF610 ZNF611 ZNF613 ZNF614 ZNF615 ZNF616 ZNF618 ZNF619 ZNF620 ZNF621 ZNF623 ZNF624 ZNF625 ZNF626 ZNF627 ZNF628 ZNF629 ZNF630 ZNF639 ZNF641 ZNF644 ZNF646 ZNF648 ZNF649 ZNF652 ZNF653 ZNF654 ZNF655 ZNF658 ZNF66 ZNF660 ZNF662 ZNF664 ZNF665 ZNF667 ZNF668 ZNF669 ZNF670 ZNF671 ZNF672 ZNF674 ZNF675 ZNF676 ZNF677 ZNF678 ZNF679 ZNF680 ZNF681 ZNF682 ZNF683 ZNF684 ZNF687 ZNF688 ZNF689 ZNF69 ZNF691 ZNF692 ZNF695 ZNF696 ZNF697 ZNF699 ZNF7 ZNF70 ZNF700 ZNF701 ZNF703 ZNF704 ZNF705A ZNF705B ZNF705D ZNF705G ZNF706 ZNF707 ZNF708 ZNF709 ZNF71 ZNF710 ZNF711 ZNF713 ZNF714 ZNF716 ZNF717 ZNF718 ZNF721 ZNF724 ZNF726 ZNF727 ZNF728 ZNF729 ZNF730 ZNF732 ZNF735 ZNF736 ZNF737 ZNF74 ZNF740 ZNF746 ZNF747 ZNF749 ZNF750 ZNF75A ZNF75D ZNF76 ZNF761 ZNF763 ZNF764 ZNF765 ZNF766 ZNF768 ZNF77 ZNF770 ZNF771 ZNF772 ZNF773 ZNF774 ZNF775 ZNF776 ZNF777 ZNF778 ZNF780A ZNF780B ZNF782 ZNF783 ZNF784 ZNF785 ZNF786 ZNF787 ZNF789 ZNF79 ZNF790 ZNF791 ZNF792 ZNF793 ZNF799 ZNF8 ZNF80 ZNF800 ZNF804A ZNF804B ZNF805 ZNF808 ZNF81 ZNF813 ZNF814 ZNF816 ZNF821 ZNF823 ZNF827 ZNF829 ZNF83 ZNF830 ZNF831 ZNF835 ZNF836 ZNF837 ZNF84 ZNF841 ZNF843 ZNF844 ZNF845 ZNF846 ZNF85 ZNF850 ZNF852 ZNF853 ZNF860 ZNF865 ZNF875 ZNF878 ZNF879 ZNF880 ZNF883 ZNF888 ZNF891 ZNF90 ZNF91 ZNF92 ZNF93 ZNF98 ZNF99 ZSCAN1 ZSCAN10 ZSCAN12 ZSCAN16 ZSCAN18 ZSCAN2 ZSCAN20 ZSCAN21 ZSCAN22 ZSCAN23 ZSCAN25 ZSCAN26 ZSCAN29 ZSCAN30 ZSCAN31 ZSCAN32 ZSCAN4 ZSCAN5A ZSCAN5B ZSCAN5C ZSCAN9 ZUP1 ZXDA ZXDB ZXDC ZZZ3
Column: NIHMS1667155-supplement-10.xlsx-D-TF_unique_and_shared-TF_Human
Caption: atlas of sexual and asexual development (Tables S1, S2, S3, S4, S5, S6, and **S7**)

Paper: PMC7949349 (part 1 of 3)
